Paper: PMC13594760
Source: Rummagene, which extracts columns of genes from supplementary tables. Genes are given as human symbols even where the study used another organism, and not in the table's order.

Column: mmc1.docx-3-Gene
Genes (34): FGFR2, FOLR1, KRAS, MYCN, BRAF, NOTCH1, STAG2, EGFR, NTRK1, MYC, FGFR1, ALK, TSC2, PTEN, ERBB2, STK11, TP53, AURKA, BRCA2, RAF1, CCNE1, CCNE2, RICTOR, PIK3CA, RAD51D, TOP1, CDKN2A, MDM2, NRAS, AURKB, STK4, CDK4, NTRK3, MAPK1

Column: mmc1.docx-4-Gene
Genes (31): CTDSP2, LIMD1, SACK1B, ZMYND10, AQP7, CCN1, SMC1A, RBM10, TBX3, DSTN, HEY2, CEACAM8, TP53, EPHA5, OGDHL, BRCC3, NOS1, BCLAF1, NKX2-1, ASCL1, WEE1, PCDH8, FOXD1, AMPD1, CSNK1A1, CDKN2A, RYK, ARID1A, CEACAM5, RAD51B, USP14
